Paper: PMC10949628
Gene lists read by software from the paper's tables and supplementary files (Rummagene). Names were converted to human gene symbols, whatever the organism studied; row order is not kept.

Column: 40360_2024_747_MOESM1_ESM.docx-0-Gene
Genes (7): DIO2 FAS GAPDH PRDM16 SCD SREBF1 VEGFA
